Paper: PMC5895460
Gene lists read by software from the paper's tables and supplementary files (Rummagene). Names were converted to human gene symbols, whatever the organism studied; row order is not kept.

Column: gim2017119x1.docx-1-Gene
Caption: Click here for additional data file
Genes (21): ABCA4, CDKL5, CFAP410, COL6A1, DLD, DNAJC19, GRIN2A, IMPG2, MT-ATP6, MT-ND3, MT-ND6, MYH7, NR2E3, POLG, PROM1, PTEN, RS1, SLC17A5, SRD5A3, STXBP1, TYR

Column: gim2017119a.nxml--Gene
Caption: (P = 0.01). Seventeen participants with diagnoses made only via WGS are described in **Table 2**  Eighteen molecular diagnoses made by whole-genome sequencing only, in 17 study participantsPLCE1GPR143RNU4ATACSLC25A19PIGAMED23BCAP31DGKEANKRD11 LGI1CTNNB1OTCPIGGUNC13ASLC35A2TBL1XR1TRIOHYDIN
Genes (15): BCAP31, CTNNB1, DGKE, GPR143, HYDIN, MED23, OTC, PIGA, PIGG, PLCE1, SLC25A19, SLC35A2, TBL1XR1, TRIO, UNC13A
